Gene lists read by software from the paper's tables and supplementary files (Rummagene). Names were converted to human gene symbols, whatever the organism studied; row order is not kept.

Genes (20): CCL2 CCL5 CXCL10 CXCL9 EGF HGF IL10 IL13 IL15 IL17A IL17F IL2 IL22 IL3 IL4 IL5 IL6 IL7 IL9 VEGFA
Column: elife-52668-data1.xlsx-Figure_4_and_FS1_and_FS2-Unnamed_0
Caption: Primary data for figures provided in manuscript

Paper: PMC7058383
